Gene lists read by software from the paper's tables and supplementary files (Rummagene). Names were converted to human gene symbols, whatever the organism studied; row order is not kept.

Genes (5): CREB1, CREM, PATZ1, PLAGL1, WT1
Column: BPA-31-70-s001.docx-0-Supplemental_Table_3_Detailed_molecular_features_4
Caption: reported in Table S2. Detailed molecular findings for each case are summarized in Table **S3**  Table S3. Detailed molecular features  Click here for additional data file

Paper: PMC8018079
